Paper: PMC13575156 (part 5 of 18)
Source: Rummagene, which extracts columns of genes from supplementary tables. Genes are given as human symbols even where the study used another organism, and not in the table's order.

Column: 42003_2026_10802_MOESM4_ESM.xlsx-ts_e37CPOSVZ_results-Unnamed_12
Genes (1249): EXOSC9, TRIM35, IRF2BP2, DHDDS, POFUT2, STK17A, MCM7, CX3CR1, TRIM41, CLIC4, PARVG, RHPN1, CMTM5, LMNB1, RNF26, TJAP1, EVC2, UBE4B, SIX3, SERPINH1, PAFAH2, MYBL1, RAP2C, PEA15, NOP14, SMC4, LAMA5, KNTC1, ITPA, SWSAP1, GLDN, ARHGEF39, TMEM98, MTHFD1, H2AX, MXD3, CTU2, MYO6, CEP128, AQP4, TUBD1, PPP1R35, ALG12, SPC24, SEMA5B, FAM181B, CCDC18, TRIM66, GDPD2, AFAP1L2, JSRP1, EDAR, NELFCD, SEPTIN10, HES1, GNAT1, MYORG, VANGL2, MERTK, DACH1, BEND7, SAMD4A, CHAF1A, PREX2, DDIT4, FOXN3, P2RY12, MGME1, BUB1, FAM53B, DOCK2, ARHGAP19, MOB3B, ITGAL, VGLL4, IGSF6, FNDC5, PAX6, CCND2, PHF20L1, MIS18A, LLGL1, GSTM2, SFRP2, AMMECR1, POC1A, CDK1, SMOX, TGIF1, PHGDH, CA12, AAMP, CNNM3, TLE5, EYA2, TMEM94, GSTT1, PLK4, CREBZF, PKN3, PTBP1, BAZ1A, FBXW5, POU3F4, MRAP2, SEMA5A, TEAD1, HBQ1, TMEM132E, QKI, CDCA3, DIPK1C, ENPP1, SFI1, TJP2, NECAP2, EN2, RFX5, HADHB, UHRF1, GINS1, TNC, CD180, ZCCHC4, APBB1IP, CGAS, INHBB, MEIS2, CHEK1, SUMF2, CDC14B, RTTN, GPRC5C, PDGFD, RPRD1B, SAE1, ECT2, DIO2, PDGFRL, KNL1, NEK2, MID1IP1, KDM8, GBGT1, DAP, KCNAB3, NGFR, MBOAT1, USP28, HMG20B, AIF1, SP110, METTL22, CECR2, FUBP3, AADAT, DUS1L, SNX17, IL4I1, MYBL2, E2F7, SLC25A18, RAD21, NEK9, MEGF10, TACC1, TYMS, CD82, CEP63, DNAJC1, SDR39U1, PYGM, SLC1A3, ATAD2, PARPBP, CREB5, SECISBP2, ALDH1L1, FCER1A, GNA15, IL1B, ESPL1, NUMA1, E2F1, PGF, BAG3, HCK, CDKN3, NIT2, CHEK2, TRIP13, RXRG, TFAP2C, ANKRD13A, S100PBP, MARCKS, GYS1, ITGB5, TOM1L1, MIMS2, POLDIP3, CCNA1, ALDH7A1, STK38L, TP53RK, ING5, QSOX2, TIMD4, SCN5A, ID4, PRDM16, JAG1, TOMM40, INTS4, MT3, GLDC, FBXL14, SPAG17, PALS1, TIGIT, CDC45, CHD6, FLNA, CKS1B, CPT1A, MID1, E2F8, RASSF10, AP3M2, CASKIN2, CDC25A, SAMSN1, RALY, THAP9, ELP4, CD84, BRIP1, POLE, EZH2, ZFHX4, LEMD2, RGS18, PHC2, CDCA8, CHD1L, LHX2, TIPE3, ZBTB20, ADORA3, IFITM2, BARHL2, PPP1CA, MTM1, GPR153, SOX8, RUMY1, GSX1, TNFRSF19, CENPW, CYBA, HDGF, PLOD2, KIF27, SOX9, SYT17, ATP2B4, CXXC1, MMS22L, PRR11, SETD9, WIPF1, TOMM34, FOXO4, BARD1, ZFP36L1, HES4, KIF15, LAPTM4B, LSM4, FBXW8, P2RX4, TESPA1, RAD51, RAC2, SLC35E3, CPAMD8, HAUS4, ELP5, SLC15A2, SRSF9, ARHGEF26, CEP55, CPSF4, NPC2, ANP32B, MCM2, FAAP20, SIPA1L1, ATP7B, TP53, COL5A2, AHNAK, ITGA6, ZHX2, ZNF524, PLPP3, SLC14A1, CDC14A, ARHGAP42, PLEKHA7, CENPL, CASC3, ZSWIM6, SGPL1, PTCH1, NT5DC2, CYP2R1, COX7A1, GEMIN5, CEP250, MSN, ALOX15, ANKRD6, GINS4, ASB1, DEPDC1B, INCENP, CCDC180, CEP78, TMBIM1, GUSB, ZNF704, SH2D3C, SREK1, XRCC2, IRX6, GPR108, LFNG, SASS6, ISL1, ITGB8, EFHD2, CENPT, TRAF5, HGF, FOXN4, WDR62, QRICH1, LGALS9, NKX3-1, POLG, AKT1S1, C1QA, GAS2, TMEM97, CD74, ACO1, CHST14, NEIL3, MYH11, HIF1AN, SZRD1, GLI1, TRIM56, NRARP, SGO2, SHCBP1, BTG3, LRRC51, ITGAV, PHYH, NANP, MYT1, NIPAL3, CA14, DSN1, IFT27, CYP27A1, LAPTM5, FADD, ZMYM5, PLAT, TMEM256, P2RX1, NEMP1, SLFN5, MYO10, C1QB, CCND1, GPR137B, MYRF, F2R, GRN, CRAMP1, CENPM, CCDC15, ZNF764, BTG2, TTK, CCDC134, HEG1, PNRC1, BMPR1A, CDK4, RBP1, CCNB2, EPOP, TFEB, MELK, DNMT3B, CD53, JARID2, DERA, MINDY1, PTPRU, COL27A1, IRF2, TBXAS1, POLQ, SEPTIN8, SDC4, FANCC, SOX10, CDK2, DOCK5, LMAN2L, PLK1, SNX8, OLIG2, ENTPD3, PPP1R36, RCC1, SKIDA1, NHLRC2, YAP1, FGFR2, TMEM123, ELMO1, NRF1, SLC7A2, OLIG1, OAF, FSTL5, SHB, DGKA, GXYLT1, ACSS1, KIF23, MAGI1, ALOX5, EML3, LTBP3, CIP2A, INTS6L, ANXA5, GAS2L3, SLC43A3, FGFR3, MCM4, SKAP2, AJUBA, NTN1, BOC, SOX2, PARVA, AASS, PALLD, CTNNA1, TBC1D8B, AAAS, TRMT2A, MEST, FOXH1, SNRNP40, ITGAM, ARHGAP25, ETFDH, HNRNPA0, ZC3H12C, ECHDC3, LTBR, CRKL, NINJ1, CALCOCO1, DMRTA2, IGF2BP1, CENPE, PIK3R2, CCDC167, PHIP, DDO, MFAP2, BLM, BRCA2, TMEM187, SLC2A1, SFMBT2, MAN1C1, MRC2, FAM117A, ORC6, SPATA6, TEAD2, ZNF395, IRF3, STAT3, ATP10B, KEAP1, NHLH1, TMT1A, ASRGL1, USP54, TCF7L1, UBALD2, NAPEPLD, SV2C, LRIG1, TMEM263, SPPL2A, SERP1, PHETA2, TRIP10, LCP1, UBE2I, NDRG2, HJURP, WDR72, SLCO2B1, OTOG, SKA1, CRYZ, FAM234A, PDGFRB, GINS3, KCNJ10, AMOT, CTNNAL1, RGS14, EMX2, RYK, PCIF1, PLEKHG3, FKBP10, CUTC, CTSC, YTHDF1, CASQ1, SLC8B1, STK32A, RPL28, NXN, EMP3, DHX38, TJP1, FUS, PCDH15, TMX1, SLC39A13, TOP2A, CENPV, FZD2, DUSP16, CTC1, KDM5A, MFNG, CASP9, FAAP24, MYH14, DUSP1, RNASEH2B, MEN1, TMEM132C, DLL1, LMO1, RFTN2, RBM23, TIE1, PLD1, MYO3B, CTNND1, AKNA, RDM1, SRSF6, ANGPT1, EZR, FCGR3A, STC1, ZNF703, NCKAP1L, RNF122, TMPRSS5, ZFAND3, RAB34, DUOX2, HPCAL1, GFAP, POLA2, FAM120A, SPAG5, MYO9B, CENPS, POLA1, GTF3C1, SIRPA, CDCA7, DIS3L, NOSIP, ACTN1, SLC2A8, MOB1A, F3, REXO5, ODAD4, CYP39A1, MIS18BP1, PIAS4, MRPS18A, MED12L, UGT8, IDH2, MAVS, NCAPG, LPAR4, NCSTN, MBD4, MCC, SAAL1, NXT2, ASCL1, MTMR11, HHEX, NR2E1, DMRT3, RLBP1, C1QTNF3, KIF18B, SLIT2, MSI2, GEN1, USP1, CBFB, OTUD7B, SALL1, UBE2S, ATG7, GRIN2C, CD9, ZNFX1, GLUL, DACH2, PPFIBP2, SPC25, TPP1, ATP8B1, SYT2, EFHB, LRP8, FANCG, SGO1, BBS4, ARHGEF40, SHMT1, BTBD17, BHLHE41, TSPAN15, ATP9B, NRK, HDC, ADI1, CTBP1, CDK6, ZNF438, TSPAN33, AFG2A, NELFE, KATNAL2, NAALADL2, NOTCH2, AMOTL1, CYTL1, B4GALT1, HEPACAM, SERAC1, CDCA7L, RPL13, HEXB, DRC8, ZNF34, BORA, ROCK1, NCAPG2, DCP1B, RND2, PMM2, PCTP, NES, SLC4A2, LRBA, KIF18A, PHF19, CHTF18, DRG2, STAT5B, DBI, MCM10, MAP3K20, HSD17B13, MCM3, ZBTB39, GLI3, LRP5, ITGB1, RXRA, WSCD1, NELFA, PBX3, EFNB1, RBM38, HOPX, INO80B, MMP14, JADE3, PARL, POLD2, GLI2, UNC5D, NAGA, INPPL1, RGS10, HAVCR2, CHST3, OSMR, FCSK, CHPT1, SP2, PTPN14, RAD51C, CCHCR1, STAT5A, TRIM21, DIAPH3, ZFP36L2, PIM3, SLC39A1, PMP22, DLL4, BLNK, CYP19A1, AK2, JUN, TYROBP, MKRN2, GAS1, UIMC1, LRRN1, FANCM, SDC2, TBCCD1, HES6, MYO1B, EMP2, NEUROD4, SALL4, PTX3, ST18, ARHGEF2, MAP3K7CL, CGRRF1, FRMD4B, ARHGAP21, ZNF664, STX4, NOTCH3, LHX9, KIR2DL5A, LRRC9, SSR1, VCAM1, SLC25A37, CCDC77, ITPRIP, FKBP4, PLP1, PCBP3, VAX1, CENPF, SLC25A20, TFPI, ZHX3, SYNE2, CREB3L2, HEATR6, CSF1R, PIK3IP1, NUP214, DMRTA1, UNK, MMD2, RBM15, GTSE1, DCT, SLC6A2, CNTRL, ERAL1, ACSL1, ARSB, PPDPF, CENPN, RBL1, PGAM5, TMEM43, ARHGAP27, EFS, PRIMPOL, ITM2B, PLAAT3, GAMT, MPDZ, PNKD, PAK4, CBX8, ZNF521, MYLK, KIF20A, TRIM47, PER3, ZNF608, TRERF1, CCSER1, ARFIP1, MED12, HEY2, ZIC5, PTPRC, ZEB1, E2F2, PRAG1, FERMT2, TMPO, PXN, CAPG, RACGAP1, ABCA1, HSPB1, CHRNA3, FGFR1, ZCCHC3, PDYN, PRIMA1, IQGAP3, LAMA1, SYTL3, POGLUT3, GSTM1, TRABD, ELN, RTKN2, DTL, FGF19, MMRN1, GPT2, CD48, GPSM2, TP53I13, ZNF48, GADD45G, GIT2, BRCA1, RAD51B, ANKRD39, ADAM17, ATP11B, RCC2, NCAPD3, LRP4, MSI1, MS4A4A, RECQL4, USP40, TROAP, FNDC3B, MAPKAPK3, TRPM2, CELSR1, SMOC1, CHRDL1, PCLAF, BUB1B, GEMIN4, COG2, FAM89A, PSAT1, HES5, PCBD1, STX10, ZWILCH, LYN, PHF21B, MAP3K1, ADAMTS6, NEK7, TIMELESS, KIAA1191, EPHB4, VEGFC, KIF19, ZIC2, ARAP1, TTYH2, TANC1, SMC2, AURKA, HAUS8, CNTROB, SSRP1, CCNE1, CENPI, POFUT1, SPOCK2, GINS2, BCAS1, KANK1, KIF2C, BMP7, ALDH16A1, KIF11, IPO8, BBX, MYB, RFC5, FYCO1, KCNJ16, SAPCD2, ONECUT1, RCOR2, DUSP10, COL5A3, AP3B1, SEMA4D, TSPAN12, ISOC1, CRTAC1, MCM6, CREB3L4, PLEKHG1, GPX8, LIF, SLC12A7, YJU2, CILP, ARHGAP11A, MYO1H, SOX21, S1PR1, SPART, BTBD7, SAMD9, ADGRG1, IGFBPL1, SHKBP1, GREB1L, FUZ, PRKCD, EDNRB, TRIB1, CYYR1, PARD3B, ST8SIA6, ASAP1, UBE2T, MTUS1, RMI2, MEX3D, NINL, PODXL2, UQCC5, RASAL1, FOXO3, TFDP2, CTF1, CEP72, DIRAS3, CDKN2C, FBXO32, EGFR, APOM, POFUT3, EOMES, RCN1, NEDD1, CSF1, KDM3A, CENPA, ANKRD60, NHERF1, MCM5, PRRT2, EML6, PEF1, PARD3, TCF7L2, TNFRSF14, AMPD3, PABIR2, PROM1, QSOX1, LAPTM4A, TIPE1, TLR4, SCRT2, NCF4, INTS14, ABHD3, ADCYAP1, SLC7A7, NRDE2, NFIB, KIF1C, BCAN, RHOQ, NUP160, TSPO, DECR1, IL6R, DOCK1, CCDC102A, CD164, HEMK1, TAMALIN, MAP6D1, GPANK1, MPPE1, PIEZO1, SPI1, TACR1, CLRN1, NUDT1, REM2, NT5E, CWF19L2, TMEM243, GM2A, FZD8, NFATC4, SLCO1C1, CCNF, SUCLG2, PTPDC1, IGDCC3, MDFIC, TNFAIP8, FANCD2, RBPJ, SMAD5, BCKDHA, HAT1, SPPL2B, CACFD1, INTU, SPOPL, MANEA, MPLKIP, SMPD2, RAD54B, LIMS2, VIM, DOCK6, PDLIM1, FBXL7, CCDC50, CHD7, TWSG1, SEPTIN2, SREBF1, GRAMD2B, PDK4, PDGFRA, MED24, CD151, PPARA, SAP30, GPRC5B, TMEM54, IFIH1, TMEM138, RHOG, PRTFDC1, ZSWIM5, XAF1, HK2, NDP, DEPDC1, RASSF9, ANGPTL2, CLPB, TAL1, CTBP2, P2RY13, RASSF8, ARAF, PREX1, ANP32E, DISP3, SP1, TNFRSF11B, PPM1F, CYTH4, ABHD4, PPP1R15A, DGCR2, FANCE, SLC15A4, USP49, INPP5D, GLB1, ADRA2A, PMCH, BTG1, NAPSA, SNRPB, ASF1B, AURKB, CASP7, PON3, IRF8, SIVA1, CRLF3, CRB1, FOXP4, ZGRF1, INKA2, ALDH4A1, ILF3, COLGALT1, PSRC1, KLF15, INSM1, KAT2B, TEKT1, PIF1, FEZF1, TLCD1, NFATC2, DPF3, PIMREG, LINGO4, NRP1, CPA4, CRB2, GPR37L1, JAM3, CNTLN, HIPK2, CIT, MCM8, PAG1, SMO, ASAH1, IQGAP2, ANTXR1, TMEM220, APBA3, DDAH1, TTYH1, TK1, TCF19, HTR1A, TMEM170A, STK3, MMP9, PLCB3, SEPTIN9, CLDN5, LCAT, GSTM3, INVS, CBX2, PRDM5, RFX4, C1QL2, PBK, HEPH, GAB1, MAML2, SOX1, ATP1A2, SRXN1, P4HA3, PCK2, ZCCHC24, KMT5C, MTBP, SVIP, ITPR2, SYT9, KIAA1614, CKAP2L, ACSF2, SFRP1, ANKFN1, TMTC2, WDHD1, ESCO2, DGLUCY, STON2, ZNF474, PHB2, APCDD1, EPB41L5, BMF, NQO1, SASH3, PRPF8, ADAMTS19, PTPN13, HGFAC, HUNK, KIF14, MXRA8, TACC3, RHOJ, ITGB3BP, PLEKHJ1, DMAC2, SLC9A4, APPL2, MEGF6, PRKX, RHBDD1, HSPB8, NDC80, MEPCE, S100A13, RAD54L, HAUS5, P2RY6, SUV39H1, SUSD1, LCA5L, TESK2, FANCA, IRS4, HMGXB4, GPX3, ARL6IP6, TAB1, MLLT10, SPTBN5, ELAVL1

Column: 42003_2026_10802_MOESM4_ESM.xlsx-ts_e37CPVZ_results-Unnamed_1
Genes (2145): RAB14, ZNRF1, RETREG2, RNF182, SOX5, NAGPA, CCDC149, AMER1, TCFL5, MCU, APP, SNX9, GRIN2B, SEMA3D, FAM241B, EFCAB5, ABR, PSMD10, ANKRD45, PAK6, MSRA, NSF, MARCHF4, UVRAG, STAMBPL1, TCEAL3, CPEB2, ZNF709, GPR22, MAP3K13, PPFIA2, GSK3A, UGCG, CACNG2, ZBTB24, CUL2, TBKBP1, GPATCH2, GPR19, GRP, ZNF280B, PANX1, SYT12, RNF152, ARFGEF1, MTCL1, NAPB, POP7, CNTN4, NRG3, HIVEP2, FRMPD3, OLFML2B, SUMO3, RAB3B, NETO2, PPME1, FAM110B, TSHZ3, MBP, MTUS2, TRIM62, GRM7, WDR86, GBA2, PRKCE, GDPD5, B3GALT2, MFSD6, FKBP1A, KDM2B, BLTP1, LRIF1, BRINP3, TPBG, KLF7, FAM81A, ARHGAP23, ATF7IP2, BLVRA, KCTD7, ENDOD1, TRAM1L1, ARL15, SLC25A17, TADA2A, GLP1R, FN3K, AGTPBP1, KIAA1549, PDE1A, ROBO2, CAPRIN2, SEZ6L2, OIP5, MMD, NUCKS1, GUCY1B1, CDKL5, SNTG1, ADAMTSL1, LRRTM4, MAP1A, NECAB1, PACS1, SLITRK3, CIPC, GABRA1, NEUROD2, MAPT, KCNMA1, CPNE4, PROCA1, CCKBR, FMN2, SPIN1, SCX, VGF, KCNH3, HID1, MYO5A, VIPR1, CPEB3, POU3F1, RAB3D, AGAP1, CSRNP3, KLHL36, SPRYD3, WNT7B, IPMK, TTLL1, PDE1C, CREB3L1, MAP3K21, SYNDIG1L, HS3ST4, GTPBP8, DNM1L, AFTPH, PDZD4, MRPS30, UBE2QL1, DR1, PTPRJ, RAB6B, MSTN, CAMSAP3, APBA1, FAXC, RAB3IP, CACNA1B, NLRP3, TBC1D8, CCDC91, SPNS2, CENATAC, AK1, ATP6V0A1, MOK, CDIPT, LEMD3, CDKL1, IL6ST, CLCN4, PCMTD2, DNAJC12, MTMR4, KIF3B, NECTIN3, NCS1, NYAP2, NPY, WDR17, MRPL34, SCN8A, CDH7, CATSPER4, BEND6, PDIK1L, SERPINE3, MICAL2, ATRNL1, LRP1B, PARD6A, SPRN, SLC29A1, AAGAB, WDR7, KERA, LRRTM2, ACTL6B, SLA, CEACAM16, ATG12, ANKRD13C, RALGAPA1, AMPH, YWHAG, FXN, ZDHHC17, ABLIM2, SASH1, USP11, PPM1H, NME8, DPP10, GABRA3, NECTIN1, NPAS1, ARHGDIB, GPRASP3, OPHN1, TMC7, RAB11A, EXOC1, PFKFB2, AGAP3, JPH3, PCDHA3, LRFN2, MPP3, SYN1, OLFM3, ZNF250, MEF2A, UBE2D1, STXBP1, SLC60A1, ZDHHC2, ZCCHC17, RIMBP2, METTL2B, PLCH2, CBFA2T3, LRFN5, ALS2CL, RAB12, POLR1D, GLS2, INPP4A, MCF2L2, OSGIN2, ZMYM2, HCN4, HOMER1, RAB15, MCPH1, PCDHA4, GSTO2, NHERF2, KCNAB2, SNX16, ACBD6, CDC37L1, RIMKLB, SEL1L, AAK1, MAPK9, SOWAHB, LMAN1L, AGAP2, TRIO, ABHD8, NUDT4, ADGRL2, SPON2, AGO4, VWA5B2, VWCE, SPATA20, BEX1, DPYSL3, POU2AF1, RAB11FIP2, NCAM2, MAMLD1, RASGRF2, REPS2, GALNT9, DCTN1, KIF1B, CYB5R4, EML1, CYP26B1, DNAJC6, NOL4, DMXL2, ARF5, CALB1, GABRB3, COG3, AP4S1, TAFA2, CHRNE, UBE2W, PCSK2, MTPN, RHOU, KHDRBS2, BBS10, AP2B1, NT5M, HEXIM1, ARHGEF25, DEPTOR, GABRG2, ITPR1, ABHD2, TANC2, LZTS3, RHOB, CCDC30, DNAJC28, ZSCAN5C, ESAM, ZYG11B, NMNAT2, ITLN1, FAM131B, GARS1, TMEFF1, CRIP2, TTLL7, RIT2, TK2, HSPB3, SYP, CCP110, GRM5, KIF3C, CNTN3, PDE4A, CCDC187, SATB2, CTNND2, TMEM178B, YWHAQ, VDAC3, GREM1, ISLR2, UTP6, GRID1, LANCL2, SLC45A3, GPHN, F8, MDGA2, SGSM1, ZNF148, RGS7, CCDC160, JPT1, CGREF1, NECAP1, MEF2B, ACTR1B, ZDHHC23, TP53I11, NALF1, LCLAT1, LONRF1, CHP2, REEP2, NALF2, DUSP8, CPOX, FAM13A, PHF20, ST3GAL5, GTF2B, EML5, SUCLA2, SPATA7, DDA1, CELF3, PRKCB, TRPM3, ATP6AP1, IGFBP5, REV3L, PRSS23, CNIH2, CLASP1, DOK5, GABRA5, CACNA1D, NDFIP1, GLRX, MAP2, AMDHD1, ARPC5, MDN1, TAF9, ZNF705B, MARCKSL1, CCDC116, GDAP1L1, PRKRA, SLC38A1, ADGRA1, CARMIL3, SLITRK4, MYCBP2, CRIM1, GRK3, LRRC69, ICA1, SYNGR3, FBXL16, TLCD3B, HEATR5B, DYNC1I1, OLA1, GCLC, CRHR1, STOML1, EPHA8, CALN1, EML4, SLC16A7, ACCS, RBM11, MMP16, TRMT1L, ARMC6, KIFC3, CHRM2, TMEM160, TEX2, ANKIB1, RTN4RL1, ZBTB12, PHF14, ADCY5, FASTKD2, GOLM2, SGK3, ZNF713, PCLO, F12, WDR47, ACTR1A, GRK2, MMUT, UBE3A, MRPL18, TP63, EIF4E, ATG5, TMEM132A, LORICRIN, PRR16, BBC3, GRIN3A, SRGAP2, SBK1, FAM135A, CCDC112, HTATIP2, TRIM2, TNK1, TRIM46, TM7SF3, PWWP2B, GPR150, TMEM266, SH3GL3, TAOK3, CDHR1, SH3BP2, APC, ZNF471, ANK1, WDR41, SRGAP1, SLC7A3, PAX5, XKR4, SESTD1, TAF7L, BCORL1, PLPPR1, TMEM181, SLITRK1, SYN2, RNF157, LCK, VSNL1, KLHL21, CYRIB, MOGAT2, HORMAD1, NETO1, TTL, CYTIP, KLHDC1, FOCAD, HRAS, RBFOX3, SERINC1, SCD5, RASL11B, INSYN2A, SERTM1, RAPGEF5, PTPN1, FAM234B, MYT1L, MAPRE2, LY6H, AGGF1, CDK19, ELP2, DCX, GNAL, SHOC2, KCNQ5, NSG2, RUSC2, LIN28B, TMEM9B, ATP8A1, ETS2, TARS3, NGEF, ADAP1, YBX2, ZNF329, SORT1, RTN4, CDKL2, KCNF1, ANKDD1A, MLIP, IQSEC2, NEO1, CDH6, COL25A1, HCN1, HRC, ARHGEF12, PTPN5, RGL1, NDRG1, CD55, DLK2, GPM6A, EEF1B2, VPS45, FHL3, PPP1R21, ATXN7L3, SYT16, DNAJC27, SMIM13, OSBPL3, DCUN1D4, NYAP1, RTN3, PTK2B, KLC1, GRAMD1A, NT5DC1, CHL1, SLC25A4, LIMCH1, RBM24, HYCC1, ZDHHC14, LRCH1, MAPRE3, MYCN, BHLHE22, CHMP2B, ELAPOR2, WNK3, NAXE, TOMM70, RASSF2, CD99L2, RNF111, GPR26, ATP6V1D, PSME3, SV2B, BEAN1, LRRFIP2, CLTB, JKAMP, STMN2, CAMSAP2, SAMD14, FAM199X, PCDHGA4, RBMS1, PHYHIP, MTURN, WASF1, ADCY7, TMEM63B, IFNAR1, NTSR1, NTPCR, HSPA12A, FAT3, STAMBP, CFAP97, SUSD4, EEF1AKMT4, EIF4E3, RCAN1, KLF9, TCEAL1, HARS1, SH3BP1, RRAGD, MAP1B, FAM171A1, ZNF670, ASPHD2, BTAF1, PIP4P2, PPP2R1A, NUDT10, ABHD6, EFNA3, KLHL14, MED13L, VAV3, ATP6V1H, SLC39A6, PRICKLE1, KIAA1549L, CERS1, SPTB, ZNF18, AFF3, ARFGAP3, NDUFAF4, VWC2L, LRFN1, ASB8, TBC1D9, ZDBF2, GAS7, QPCT, SOBP, PTCH2, CBLB, SRPK2, RAB11FIP4, HSPA4, CYTH3, CBLN1, SYT14, FCHSD2, YARS1, YIF1A, CMPK2, ZNF624, TGM3, FCGR2B, PPM1E, CDK5R1, TRA2A, LMO3, CRK, CTIF, IRGQ, CHRM1, SCAMP1, ELAVL3, TBCK, DUSP15, TP53BP1, PLCXD3, CHMP7, ZNF20, HSPH1, SNCA, DOP1A, PTCD2, GPD2, LRRC7, FARSB, CHGA, PLD6, ARMC8, VPS13A, ZNF461, RGS4, CHD5, ARFGAP1, RANBP6, ARRDC1, KCNMB4, HDAC5, CDK20, KIAA0408, SLC12A8, NALCN, TRPM4, CLMP, TENM2, FSD1, ELANE, FNIP1, SYT13, HEMGN, SNX27, PKNOX2, ZBTB18, NAT16, MAST2, VIPAS39, RNF220, EPHA10, SAMTOR, ZNF420, FBXO45, FBLIM1, FUNDC2, CACNB4, GRINA, RNF208, RAB27B, GCAT, DENND5B, ISYNA1, DYNC1LI1, NWD2, VXN, TMEM150C, CNTN6, HPS4, ACVR1, NR3C2, BTBD3, LINGO2, ZFP30, B4GALT6, ID2, ZNF385B, GNAZ, INAFM1, WDR55, FUT1, PLPPR4, SMURF1, STAG3, SBDS, ARRB1, KLHDC10, CCDC62, GFOD2, TBC1D19, ZDHHC22, SBF2, TRHDE, KY, ZFP69B, MAPK8IP2, CUL1, PLEKHA3, CA11, PFKP, GOLGA7B, ARFGEF3, DOC2A, OLFM1, THY1, SLC7A14, BSN, DPPA2, FASTKD1, SOCS5, NHSL1, PGM2L1, ARHGAP6, PTGES2, SPINK5, NRIP1, LRRC4C, CCSAP, RASGRP1, STRADB, RYR3, LMO7, RAB3A, NEURL1, CCDC32, MPPED1, NIPAL4, NEXMIF, ENOX1, RPP30, RAB26, SERINC3, FBXO25, DTX1, FAF1, CAMKV, BACH2, VPS26C, CPE, ABCC4, RIMS3, MINDY3, CPEB4, CACNB3, FBXL17, NRXN2, RERG, SPATA9, DPYSL2, UFM1, MYO18A, TMEM196, CNTN2, KLHL29, PRICKLE2, SUPT20H, BMAL2, SRCIN1, ZFP42, VSTM5, PDIA2, DNAJA2, CHSY3, RTN4RL2, RAB30, TDRD12, CCDC71L, LHFPL5, ARMC1, BTBD10, CACNG8, LINGO1, FAM117B, PLXNA1, MORN4, CEP19, GRAMD1B, STIMATE, RTL6, NOTUM, MANSC4, C2CD2L, LETMD1, RYR2, ABLIM3, NQO2, CAMK1, ENTHD1, BMPR1B, PTH1R, UBALD1, SFXN3, KAZN, TOMM20L, SOCS7, TSPAN13, SEMA4F, GFPT1, KCTD13, TMEM14A, ELMOD1, CACNA1H, THRA, GUCY2D, GLT1D1, ZC3H12B, TCAIM, DLGAP3, KCNIP1, GTF2H1, BLOC1S3, ZNF774, SSTR3, TBC1D23, CYRIA, CARD19, TPBGL, SLCO4A1, RASL10A, SHISA7, SLC4A3, SCN3B, MANEAL, SLC38A9, TMEM117, RHOD, PRKCG, LGI2, HCRTR2, GPR155, METTL21A, FAM43B, ARMCX1, HOOK1, PHF24, EID2, DRP2, CREG2, ZDHHC9, ACACA, MC5R, HTR6, PTH2R, ZC4H2, WDCP, KSR2, NCALD, IDNK, IFRD1, KIF3A, TRMT5, LHFPL4, RTN2, ZNF365, ADD2, MB21D2, SLC6A7, CHRNA7, KCNK9, ZNF235, UBE2K, ACSL3, NCAM1, MARCHF11, EHD3, FAT4, ABCA5, GPR21, PTGS2, NPTX1, ST8SIA2, COL14A1, RAB3C, TDRD3, BASP1, REV1, AKAP11, SERP2, CD5, EPHA7, FBXO31, GUK1, OSBPL5, ZNF165, PARP16, POU2F2, TMEM35A, KLHL23, RTL9, TCP11L1, PLPPR5, PRELID3A, PJA2, WDR12, CAMK2N1, DUSP7, EEIG2, FBXO48, APPL1, KCNJ11, DPP4, KIAA0930, MST1R, DESI1, BICD1, UCHL1, GLRB, DUSP2, UBE2D2, CCN3, KIDINS220, CARMIL2, PPP2R2D, MTRES1, ZNF398, SRRM3, PAFAH1B2, RUFY3, TMEM271, ALKBH8, ZFP14, CHAC1, NOVA2, TERF2IP, UNC5C, WNT4, HCN2, SH3GL2, DPYD, GNPTAB, GPR12, ARL6IP5, PHYHIPL, FAM78B, CAMLG, RPRM, DOK4, ADPGK, KDM4C, ABLIM1, EIF4G3, ZEB2, SLC36A4, LRRC8D, CAB39, ZDHHC6, LMO4, MEF2C, CNR1, CCDC159, EPM2A, TCEA3, MRPL39, XXYLT1, PREP, CSDC2, GCKR, PDE10A, YWHAB, PNPLA3, COQ10A, PPP2R2C, SLC37A1, PACC1, NOMO1, SPOP, NRG2, B3GALT1, EXOC2, DCUN1D1, NAPG, SLC8A2, ATIC, PPP1R9A, GABRB2, LPAR6, TBC1D16, RPS6KA2, LRRC55, DHX36, SDR42E2, NOA1, FAM110A, DDHD2, EPB41L1, VMP1, ZNF333, L3MBTL1, PDE12, FUT4, SYT3, CIBAR1, RGS17, TTC5, CCDC169, ATP6V1C1, THPO, DIRAS2, CHN2, TSPYL5, PSMD1, TNNT1, JAKMIP3, PNMA2, RIC3, SLITRK5, L3MBTL3, FAM20B, FAM163A, FNDC4, GABBR2, RABEP1, AKT3, MYLIP, LIN7C, SCAMP5, FBN3, GRIP1, TMEM145, KPNA3, STX1B, CLSTN2, STMN1, FGF12, ARF3, KIF5A, SLC26A4, MATCAP2, RASL10B, RIPPLY2, SHISA6, B4GALT2, RTL4, NUDCD3, PCDH9, RNF112, SYNJ1, NT5C1A, RAP1GDS1, SIK1, FBXO41, ABHD11, RABGAP1L, ADGRL3, AMER3, PRKAG2, DAAM1, CNTNAP1, PFKFB4, TULP4, PSD3, CPD, CLVS1, FGF10, TTC22, LRRC75B, ANK3, STXBP6, PLEKHA1, CPNE8, BICRAL, CYP11A1, CPLX1, FRZB, ZNF782, ZNF81, KLHL12, SEPTIN6, LARP4B, CAMK1D, CLSTN3, ACTR2, DGAT2, SCRT1, NTN4, LGALSL, THEM6, VEZT, NPAS2, HTR1F, DAB1, MDM2, KIT, KCNB2, RAB18, RASGEF1A, TTC3, DMAC1, AFAP1, KLF6, SLC45A1, PHACTR3, YPEL4, INHBA, SLC27A4, ME1, SPATA2, ATG4A, PPFIA4, VAMP2, ARHGAP20, PALM3, PDE2A, MTX2, ACVR1B, ANKRD46, CACNA1E, PPP3R1, PRR7, TIMM23, BCAT1, ACAP3, PDE7A, TDRKH, CNRIP1, KCTD2, TASP1, USP33, GAL3ST3, CYP4X1, GABRA6, HS6ST3, COA7, DOCK4, ZNF174, RPAP2, SLC36A1, CSRNP2, GPRASP2, ENGASE, FIBCD1, TRAPPC14, PTPRD, BACE1, CAP2, PPP1R13B, RALA, CNKSR2, MTIF3, SLC8A1, TSPOAP1, GPR37, CNKSR1, SCN9A, ARL6, CLCN2, NDEL1, IGSF9B, PLPPR3, CRMP1, ANO4, LRTM2, SHANK3, CPS1, ACYP1, PLCXD2, ETFBKMT, SPTAN1, KCNQ2, USP22, SPTBN2, NTF3, ATP2B1, GABRG3, FGF9, CPLX2, MAP4, ELAPOR1, ADRA1B, SLC16A14, SLC9A7, OPRD1, NPEPPS, KLHL32, DLGAP4, MAX, DTX4, AKAP7, AKAP6, SPX, KCNV1, TUBB3, RELCH, STXBP5L, DMRTB1, GABBR1, USP20, TADA2B, STPG4, PPM1A, FRMPD1, FKBP1B, CADM2, FDXACB1, NOCT, DENND2C, TUBB2A, KCNQ4, MTA3, RRP15, FRAT2, GLRA2, PDGFA, TRIM58, XKR7, DCLK1, SCN3A, INTS12, MOB4, NSG1, PKDCC, KCNC1, PRKCA, ZNF566, RUBCN, SNAP91, LRRN2, ARHGAP33, ORMDL1, MAP3K10, SHTN1, SLC35E4, LRRC73, SEC24D, CSMD3, LDLRAD4, TIMM44, OBI1, VASH2, NRBF2, ARAP2, F8A1, RIPOR1, INF2, PITPNC1, MAP1S, KIF5C, CCNC, STYK1, LRRC8C, SVOP, MX2, GPR85, WDR5B, REC114, CEP170B, USP35, GNAO1, L1TD1, CXADR, CDC42EP2, MAN2A1, GALNT17, YEATS4, ADAM19, RAB33B, ERC1, SKIL, PTPRO, ACSL4, RCBTB2, LARP1B, SLC9A6, GPRIN2, EXOC6B, BRINP1, DUSP12, CARS1, KIF21B, NFASC, DLG3, SLC35F2, NCOA1, CAMK2B, IFFO2, RTL5, MAP1LC3A, MCF2L, BCS1L, PDP1, PACSIN1, SPATS2, NELL1, SLC1A6, MATN1, SPRED3, JAZF1, KIAA0825, STARD3NL, BORCS5, GFRA1, SNX10, SYBU, TSPAN17, SEMA3A, LRFN4, PJA1, CDH10, PLCL1, BDNF, DUSP19, JUP, PCDHB14, GUCY1A2, ARID4A, RELL2, B4GALT5, HMG20A, EHBP1, NAV2, FABP3, TLN2, CD47, ATAT1, ADAMTSL3, NDRG4, LY6E, TRIM71, SYNPO, SERGEF, PAQR3, BDH1, MPV17L, TSC22D3, FGF18, SLC25A12, IL1RAPL1, DTD1, SYT1, SNRNP48, DIPK2A, VSTM2B, PLXNA4, FAM3C, BEX5, CUX2, COTL1, FAM169A, MARCHF9, TBC1D30, NPHP3, RUNX1T1, RAB2A, CIB2, HECA, TMC4, GOLT1B, MAP3K9, PGBD5, GTPBP3, GDPGP1, TIGAR, CHRM3, DNER, PLEKHM3, SHFL, TRAPPC3, NIPA1, CADPS2, SPACA1, LRRC40, DNAJB5, CCDC166, ZPR1, ADGRB3, TUBB4A, PTDSS1, CORO1A, KLC2, GARNL3, APBB1, RUNX2, MSANTD1, VASH1, DNM3, ATP6V1B2, CASKIN1, KHDRBS3, LPGAT1, PPP1R14C, RIMS4, EDIL3, PLPP7, ATP6V1A, CMAS, LRRC20, MRAS, ARHGEF38, ABHD17B, PCDH19, RALYL, GFOD1, PROKR2, PIK3C2B, CDH9, MLLT3, ACTN2, SORCS3, CADM3, EPS8L1, NEB, STX18, OXCT1, DLC1, PSD2, RBFOX1, KCNK12, EIF2B3, EIF2B4, KCNJ3, SNX32, L1CAM, C1QBP, ARHGEF9, NIPSNAP1, DBNDD1, TATDN2, ZNF334, SPINT1, NAPA, FHIP2A, NR4A3, PRUNE2, MAFB, ZNF248, PDE4B, LYNX1, SV2A, UBE2F, PIP4K2B, IL1RAP, PDE4D, PPP2R5B, KLHL7, SLC24A2, CCDC82, ZC2HC1A, ANKRD44, PIP4P1, NTM, LAMP3, SLC1A1, HS3ST2, SERPINI1, STAM, TNFSF9, SERPINE2, CAMK4, UCK2, MAL2, CAMKK2, CNMD, NKRF, ZNF786, ZNF672, C1QL3, TENT4B, CR1, PRMT3, LRFN3, TUSC3, PAQR9, MPP1, CLEC2L, WDR37, ATP6AP2, PLCB1, RAP1GAP2, BTBD8, TRAPPC4, ITGB1BP1, AKAP12, AMN1, DDX25, CACNA1C, CTTNBP2NL, ZNF791, SAMD8, COCH, STXBP5, SCG5, ZNF711, MRPL19, SERPINB1, CPNE6, ADAM23, KCNK3, TMEM229B, PPP4R4, SEC11C, SNX7, NRXN1, ZDHHC24, MAPK8IP3, CPLX3, LRRC3, RGMB, USP31, S1PR2, SLC29A2, SLCO4C1, SHISA4, PFDN4, ARMCX3, D2HGDH, TRAPPC9, JAKMIP2, PCDHB9, CRP, REN, PARP6, PCDH11X, MATK, FRY, ANKRD34A, EVI5L, GPATCH11, GRIP2, STX7, ANK2, CACNA2D1, GJD2, KCNT1, PPP3CA, PANX2, YDJC, SACS, R3HDM1, NPTXR, RAI2, SLC23A2, NEK1, ATCAY, INPP5J, GABRA4, HECTD2, TES, INSYN2B, GALNT18, LNX1, KCNJ4, KBTBD3, TAB3, TMEM240, STAU2, EIF4A2, KPNA5, ARHGAP44, PHACTR1, GALNT3, SGCG, HOMER2, AMZ2, MAP3K12, SIKE1, LSM11, MTMR7, VPS50, ZNF133, UBE3D, SYNGR1, SIGLEC15, KBTBD12, RAB2B, OCIAD1, PRKAA2, ETF1, SECISBP2L, PTPRT, FBLL1, MGAT4A, PTPRE, ATP6V0D1, ANKMY2, NANOS3, FAM163B, NEUROD6, BOK, FRMPD4, DACT1, MAP2K6, GRK4, JPH1, ADCK1, PRKAR1B, PIK3R1, MRPL44, GAREM1, NRG1, VSTM2A, SORBS2, MGAT5B, SIAH2, HS3ST5, NCDN, AFF2, PRKACB, PRMT8, NEFH, SYNE1, MEIS3, BCL11A, CACNA1G, PRDM8, UNC13A, SMYD3, FOXJ3, YWHAZ, TRNP1, TMOD3, EBNA1BP2, ODAPH, SCOC, MVB12B, INA, RABEPK, EDEM3, DCAF6, SLC66A2, DPF1, TMEM200A, NBEA, RDH13, LARP6, JMY, PITRM1, FNBP1L, RINL, KLHL1, TRPV2, OPCML, RIMS2, TINAG, SLC19A3, GPR137C, KCNIP2, AP1G2, TLNRD1, ARPP21, SPIRE2, JOSD1, VPS13C, PPFIBP1, NSMF, SCN2A, EXOC5, ELOC, ADCY1, NCOA7, HCN3, GDAP2, NLN, RNGTT, LMTK2, SEC23A, GRIA3, EVL, ZNF641, DIP2C, NLRP1, NXPH3, ATAD1, SCHIP1, DGKD, CHST8, SHISA9, USP32, PRDM2, TWF1, FADS6, ATP9A, FAM171A2, WNT10B, B3GALNT1, SEMA7A, CADPS, B4GALNT1, ADAT1, XBP1, GRB2, MAPK8, DISP2, HS6ST1, ZNF286A, TRIM36, TNR, GPR6, HMGCR, ZMYND11, ZNRF2, ADGRL1, KLHL18, ARID3A, PAQR7, ELOVL4, PPFIA3, RNF19B, CHRNB2, XPR1, PIK3R5, SCN2B, AHR, KCNG1, PHLPP2, TRIM67, TMEM168, FAM20C, KCNH5, RORB, EPHA6, CHCHD4, PNPLA6, SLC17A7, COL24A1, EXOC1L, CNKSR3, TRPC5, FAH, IQSEC3, CACNA1A, RGS7BP, DPYSL5, MARK4, PTPRK, STOM, SYN3, GAB2, MAP3K5, TBCB, NDFIP2, BMERB1, RUNDC3B, ETNK2, TSC22D1, TMEM74, CCDC184, CREB3L3, SLC30A4, LYPD3, MMAA, BRSK1, FHOD3, RTN1, PAK5, GNB5, DMTF1, CNTN5, DOCK9, DLGAP1, MGAT2, DOP1B, NAV3, BEGAIN, SNX30, CLASP2, AP1AR, TMCC1, DLG2, IGSF3, NF2, RAB23, SMIM29, VSX1, FER, ADAMTS3, PTEN, ITPK1, VMA21, KIFC2, VLDLR, TMEM44, DGKI, AASDHPPT, REEP1, DRAXIN, MACROD2, SSBP2, HRH2, COQ8A, ACSS3, PEX5L, ZC2HC1B, TAGLN3, CRYGA, INHA, CHRNA4, ZNF793, CNNM1, DSCAM, FBXL2, KCTD3, NREP, SIGIRR, ANKRD13B, NARS1, LMTK3, DUSP9, CCDC120, FCHO1, CLIP1, LDB2, RHOV, ZNF382, TERT, SPTBN1, TMEM132D, CYP27C1, TRIM23, RAB35, CAPN7, CMIP, MMP24, LIN7A, PICK1, SIAH1, GPRIN1, SLC6A15, GNG2, SLC6A6, DSC2, KCNC3, FOXK1, MICU3, SATB1, KCND2, PARVB, JAKMIP1, RRAGB, CISD1, CAPN1, SYNJ2, SMAP2, TMEM130, FKBP6, ULK2, CADM4, ACOT7, SLC41A2, DCC, RNMT, SLC44A5, KLHL2, ARL8A, MTCH1, TUB, GRM3, NLGN1, RFESD, HYCC2, NCKAP1, QPCTL, STRBP, FRMD4A, RNLS, ERRFI1, EEF1A2, PIK3CD, KCNA6, TNFRSF21, BCL2L1, RABGEF1, ZFPM2, IMPDH1, ZNF2, CD200, MAP2K4, MCTP1, DYRK2, FLACC1, SLC7A4, PI4KA, BLCAP, UPRT, ITFG1, ST8SIA3, MGAT5, SYNC, WIPF3, LRP12, FOSL2, SERPINB8, DOK6, PTPRN, COPRS, SPOUT1, TBR1, CDH8, ATG16L1, GIPR, KIF1A, OSBPL6, NRSN1, HTR5A, PLK5, PSD, DGKE, DRD1, EIF4ENIF1, INKA1, PRRT1, CNTN1, PKIA, TTC9, RPH3A, RUNDC3A, ZNF317, SPSB4, PDE8A, ABI3BP, CACNA2D3, NEGR1, ADCY8, NOL6, EPHA3, CCT2, AHNAK2, NEDD9, KIFBP, TMEM59L, PDRG1, KALRN, RPS9, RNF2, PREPL, SLC4A10, PCMT1, GDAP1, IFT25, SCAPER, SNAP25, H2BC26, LRRC8B, INSYN1, PTCHD3, NELL2, UAP1, CDKAL1, NKAIN1, FAM135B, CACNA1I, FAR2, ADRA2C, PDE1B, EPPK1, KRT72, SULT4A1, NAMPT, ZMYM4, MGAT4B, HAGH, UBXN2B, BIN1, DUSP5, GPR63, ARHGAP15, GRIN2A, STUM, HMGCS1, GRIA2, ZNF839, GRIK3, EPCAM, SPIN2A, PRSS12, PPP1R1A, PARP8, ERC2, PAXX, TIPRL, TMEM68, FNTB, MFN2, ATL1, SAMD12, EPHX4, IGSF21, CYLD, ALDH1L2, TRMT9B, SLC30A9, QDPR, ZNF565, DCUN1D5, TRPC4, SEPTIN11, SYT7, LRRTM3, MRPS23, SHROOM2, PCDHA1, MEGF9, ZFAND5, UBE2E3, VMO1, RFK, ZNF239, VPS41, ZNF41, P2RX5, EHD1, TMEM17, NIF3L1, TMCC2, MAN1A2, HTR1B, NKIRAS2, AVPR1A, BRMS1L, WDR13, GNB1, PKP4, FSD1L, TENM1, NTRK3, CDH18, KATNAL1, SYNGAP1, THNSL1, UBE2O, DLGAP2, CPVL, ZFYVE9, ATP6V0B, FBXO7, ARPC2, NKIRAS1, ZNF804A, FCRL6, TRUB1, SPHKAP, AKAP9, STMN3, CEP170, SLCO3A1, ELFN2, ENTREP2, PRKCZ, TNFRSF8, ZNF697, ZNF879, NDRG3, KRT222, WWP1, ARL2, ST6GAL2, CAMK2A, TMEM74B, RGS9BP, FHL2, CYTH1, STMN4, LRRC72, LCMT1, SLC12A5, TRPC7, ATP8A2, SHISAL1, HECW1, GAP43, RBFOX2, TTC13, SLC25A14, STRIP1, ST6GAL1, HIVEP3, PGGT1B, CTNNA2, TRIM7, MYO9A, NEFM, OCIAD2, SLCO5A1, PKLR, HMGCLL1, SMIM17, ASGR1, GPR27, MAS1
